Paper: PMC4984797
Source: Rummagene, which extracts columns of genes from supplementary tables. Genes are given as human symbols even where the study used another organism, and not in the table's order.

Column: bjc201646a.nxml--Genes
Caption: with genes implicated in translational (initiation elongation and termination) together with cellular protein metabolism (**Table 4**)  Top pair-wise analysis of genes associated with high MYC expression in ER-positive and -negative breast tumours in the METABRIC data set and pair-wise correlation cross-validation in Breast Cancer Gene-Expression MinerER-negative tumoursAKT1FABP5FGFR4FOXA1IRS2PTPN2SEH1LTFAP2BCACFD1PRODHER-positive tumoursEIF4A1EIF4HRPL13ARPL17RPL18ARPL8RPL9RPLP0RPS5EEF1B2ATF3CCT7HSPD1TUBB6TOMM40LPBXIP1
Genes (26): EEF1B2, FABP5, RPL18A, FGFR4, PRODH, RPL17, AKT1, CACFD1, RPL9, FOXA1, RPL8, CCT7, EIF4A1, EIF4H, PBXIP1, RPL13A, ATF3, RPLP0, TFAP2B, HSPD1, RPS5, PTPN2, TUBB6, TOMM40L, SEH1L, IRS2
